Source: Rummagene, which extracts columns of genes from supplementary tables. Genes are given as human symbols even where the study used another organism, and not in the table's order.

Genes (9): AKT1 CTNNB1 JUN MAPK1 MAPK3 PIK3CA SRC STAT3 TP53
Column: CCHTS-29-7-1181_SD1.pdf-4-Gene_Symbol

Paper: PMC13539591
